Paper: PMC12032271 (part 2 of 2)
Gene lists read by software from the paper's tables and supplementary files (Rummagene). Names were converted to human gene symbols, whatever the organism studied; row order is not kept.

Column: 41467_2025_59216_MOESM3_ESM.xlsx-SD21-Gene
Genes (1468): A2ML1 A4GNT AAR2 AASS ABCA1 ABCA13 ABCA2 ABCA3 ABCA4 ABCA5 ABCA6 ABCA7 ABCA8 ABCA9 ABCB5 ABCB6 ABCB8 ABCC1 ABCC10 ABCC11 ABCC12 ABCC2 ABCC3 ABCC6 ABCD4 ABCF3 ABCG5 ABHD12B ABLIM1 ABLIM3 ABRA ABTB1 ACAA1 ACACB ACAD10 ACAD11 ACAD8 ACADL ACADM ACADSB ACADVL ACLY ACOT8 ACOX1 ACOX2 ACOX3 ACOXL ACP4 ACP7 ACSM2A ACSM3 ACSM5 ACTBL2 ACTL7A ACTR10 ACTRT3 ACVRL1 ADA2 ADAD1 ADAM2 ADAM32 ADAM8 ADAMTS12 ADAMTS16 ADAMTS20 ADAMTS7 ADAMTSL4 ADARB2 ADCK2 ADCY4 ADCY6 ADGRE1 ADGRE2 ADGRF3 ADGRG7 ADI1 ADRA1A AFG2B AGA AGBL1 AGL AGMO AGR3 AGRN AGXT AIP AIPL1 AK9 AKAP7 ALAS1 ALDH1B1 ALDH1L1 ALDH1L2 ALDH3B2 ALDH6A1 ALDH7A1 ALDH9A1 ALDOB ALG13 ALKBH1 ALOXE3 ALPG ALPK2 ALPL ALS2CL AMPD1 AMPD3 AMZ2 ANGPTL7 ANK1 ANKAR ANKRD18B ANKRD30A ANKRD35 ANKRD55 ANO10 ANO2 ANO5 ANO7 ANO9 AOAH AP1G2 APBB2 APOB APOBR AQP1 ARGFX ARHGEF37 ARHGEF38 ARID4A ARSK ART5 ASAH2 ASB13 ASB15 ASB2 ASCL4 ASIC3 ASIC4 ASL ASPG ASPH ASPM ASPSCR1 ASRGL1 ASS1 ATAD3A ATG4C ATIC ATM ATP10B ATP10D ATP11A ATP12A ATP13A2 ATP13A4 ATP13A5 ATP1A4 ATP2A1 ATP2A3 ATP2B1 ATP2C2 ATP4A ATP5MK ATP6V0A2 ATP6V1B1 ATP7B ATP8B3 ATP8B4 ATP9B ATPSCKMT AUNIP AZU1 B3GAT3 B9D2 BBX BCAR1 BCCIP BCKDHA BCO2 BDH1 BDKRB1 BEAN1 BEST4 BICDL2 BIRC6 BKGD BLK BLTP3A BMP2K BMPR1A BOC BPIFB3 BRAT1 BRCA2 BTD BTN2A1 BTN3A3 BTNL2 BTNL9 BUB1B-PAK6 C19orf25 C1orf141 C1orf185 C6 C7 C8A C9 CA10 CA12 CACNA1D CACNA1E CACNA1H CACNA1S CAD CALML4 CAPN1 CAPN11 CAPN2 CAPN3 CAPN5 CAPN9 CAPS2 CAPSL CARD6 CARD9 CARS2 CASQ1 CATSPER2 CATSPER4 CATSPERT CBLC CBR4 CCDC121 CCDC144A CCDC154 CCDC17 CCDC175 CCDC183 CCDC40 CCDC66 CCDC7 CCDC81 CCDC9 CCL26 CCT6B CCT8 CD109 CD177 CD180 CD36 CD44 CD82 CDCP2 CDH15 CDH23 CDHR3 CDHR4 CDK11B CEACAM21 CELA1 CELA3A CELSR1 CEMIP2 CEP295 CEP89 CERCAM CES5A CFAP100 CFAP157 CFAP251 CFAP46 CFAP65 CFAP74 CFAP96 CFHR2 CFHR5 CFTR CGN CHAT CHD1L CHEK2 CHIA CHIT1 CHP2 CHPF2 CHRNA1 CHRNA6 CHRNA9 CHRNB4 CHRND CHRNG CHST14 CIAPIN1 CIMAP2 CIMIP2A CLCN1 CLCN2 CLCNKA CLDN18 CLDN6 CLEC11A CLEC12A CLEC4M CLIC5 CMYA5 CNGA1 CNGA3 CNGA4 CNGB1 CNGB3 CNTLN CNTN2 CNTN6 CNTRL COASY COL11A1 COL15A1 COL16A1 COL19A1 COL20A1 COL21A1 COL22A1 COL23A1 COL24A1 COL25A1 COL28A1 COL2A1 COL4A3 COL5A1 COL6A2 COL6A5 COL6A6 COL7A1 COL9A2 COMP COQ8A CORIN CORO2A CORO7 CORO7-PAM16 COX15 COX18 COXFA4L2 CP CPA4 CPLANE1 CPNE1 CPT1B CPT2 CPZ CR1 CRACR2A CRAT CRB1 CRB2 CREB3L3 CRHR2 CRISPLD2 CRNKL1 CROT CRYBA4 CRYBG3 CRYGD CSF2RB CTH CTSB CTSW CUBN CWH43 CYB5R5 CYBRD1 CYP11A1 CYP1A1 CYP1B1 CYP21A2 CYP26C1 CYP2A13 CYP2C18 CYP2D6 CYP2J2 CYP39A1 CYP3A43 CYP3A5 CYP4A11 CYP4F3 CYP4V2 DBF4B DBH DCAKD DCBLD2 DCDC2B DCHS2 DCLRE1A DCT DCXR DDO DDX20 DDX55 DDX60L DECR2 DENND2C DENND4C DGKH DHCR7 DHODH DHRS1 DHRS9 DHTKD1 DIS3 DISP3 DLEC1 DNAAF4 DNAAF8 DNAH1 DNAH10 DNAH12 DNAH14 DNAH17 DNAH2 DNAH3 DNAH5 DNAH6 DNAH7 DNAH8 DNAH9 DNAI1 DNAJB1 DNAJB7 DNAJC6 DNASE2B DNHD1 DNM2 DNMT3A DOCK6 DOCK8 DOK2 DPP4 DPP7 DPYD DPYS DRC11 DRC11L DSG1 DTNB DUOX1 DUOX2 DUSP18 DYM DYNC2H1 DYNC2LI1 DYSF ECD ECE2 ECHDC2 ECHDC3 ECT2L EFCAB13 EFCAB3 EFCAB5 EFCAB6 EFHB EGF EGFL7 EHD4 EHHADH ELOVL5 EME2 ENDOU ENTHD1 ENTPD5 ENTPD7 EP400 EPHB2 EPHB6 EPX ERAP1 ERCC2 ERCC6 ERICH6 ESR2 ESYT3 ETFDH EVPL EXO1 EXOC1 EXOC3L1 EXOC6B EXT2 EXTL1 EYS F11 F12 F7 FAM111A FAM186A FAM221A FAM227B FAM234A FAM47E FAM47E-STBD1 FAM81B FANCA FANCL FANCM FANK1 FARP2 FASTKD3 FAT2 FAT4 FBN1 FBN2 FBN3 FBP2 FBRSL1 FBXO27 FBXW10 FBXW10B FBXW8 FCGBP FCHSD1 FCN3 FCRL3 FCRL6 FCSK FDXACB1 FECH FER1L6 FERMT1 FGFR4 FGG FGGY FLG2 FLNB FLNC FMNL2 FMO2 FMO4 FN1 FN3K FNDC7 FOXP2 FOXS1 FSHR FTCD FUCA2 FUT2 FUT6 FYB2 G6PC2 GAA GABRR2 GAL3ST2 GAL3ST3 GALC GALR2 GALT GARIN4 GATA5 GBE1 GBP4 GBP5 GBP7 GCAT GCDH GCKR GCNT3 GDF9 GEM GFY GJA10 GJA8 GJB2 GJB4 GJB6 GLB1L GLB1L2 GLDC GMPR GNA14 GNAT3 GNPTAB GPD2 GPLD1 GPNMB GPR137B GPR142 GPR150 GPR151 GPR33 GPRC5A GPRC5C GPRC5D GRAMD2A GRAMD2B GRIN3B GRM2 GRM4 GRM6 GRM8 GTF2F1 GUSB GYG1 GZMM H6PD HABP2 HADH HAGH HAL HAS1 HAVCR1 HCN3 HDAC4 HEPHL1 HERC5 HEXA HGD HGFAC HHIPL2 HHLA2 HIF3A HK3 HKDC1 HLTF HMBS HMCN1 HMCN2 HMMR HNF1A HOMEZ HORMAD2 HPD HPF1 HS3ST6 HSD17B13 HTR3A HTR3B HYAL4 HYKK ID3 IDH2 IFIH1 IGFN1 IGSF10 IGSF22 IL17RC IL33 IL36B IL3RA ILK INA INPP5J INSRR IQCE IRAK4 ISOC2 ITGA2B ITGAD ITGAE ITGB2 ITGB4 ITGB5 ITGB6 ITGB8 ITIH2 ITIH4 ITIH5 ITPR3 IVD JAK3 JAML KALRN KANK1 KANK4 KCNA10 KCNG4 KCNH4 KCNH6 KCNH7 KCNJ14 KCNJ18 KCNN4 KCNRG KCNT1 KCNU1 KCP KIAA0040 KIAA0586 KIF13B KIF16B KIF17 KIF19 KIF27 KIF6 KIRREL2 KIZ KLB KLC3 KLHDC7B KLHL24 KLHL27 KLHL35 KLHL38 KLHL41 KLK10 KLK14 KRT13 KRT20 KRT25 KRT27 KRT32 KRT33B KRT36 KRT6C KRT72 KRT73 KRT75 KRT76 KRT77 KRT79 KRT81 KRT82 KRT84 KRTAP10-4 KRTAP13-1 KRTAP2-4 KY L3MBTL1 LAMA1 LAMA5 LAMB1 LARS2 LCNL1 LDLR LENG9 LEPROT LILRA2 LIMS2 LIPJ LIPM LMAN1L LMBRD1 LMNTD1 LMO7 LMOD2 LONP1 LOXHD1 LPA LPCAT2 LPIN3 LPO LRP1 LRP1B LRP2 LRP5 LRR1 LRRC14B LRRK1 LRRK2 LRTM1 LRTM3 LRTOMT LTB4R2 LTBP1 LTBP2 LTK LYG2 M1AP MADCAM1 MAMDC4 MAN2B2 MAN2C1 MANBA MAP3K6 MAPK8IP3 MASP2 MATN2 MATN4 MATR3 MBP MC1R MCCC1 MCCC2 MDC1 ME1 ME3 MEGF10 MEGF11 MEGF6 MEOX2 MEPE METTL6 MFF MFGE8 MFN1 MFNG MFSD6L MFSD8 MGAM MGAT4D MGST2 MICA MICAL2 MILR1 MKI67 MLH1 MLKL MLYCD MMAA MMACHC MMEL1 MMP1 MMP9 MOCOS MOCS1 MPG MPO MRNIP MROH2A MROH2B MSH2 MSH3 MSH6 MSR1 MTHFR MTMR11 MTMR2 MTMR9 MTNAP1 MTO1 MTR MUC16 MUC17 MUC19 MUC21 MUC22 MUC4 MUC5B MUC6 MUTYH MYBPC2 MYBPHL MYF6 MYG1 MYH1 MYH10 MYH11 MYH13 MYH14 MYH15 MYH3 MYH6 MYH7 MYH7B MYH8 MYO10 MYO15A MYO15B MYO18A MYO18B MYO19 MYO1A MYO1C MYO1E MYO1F MYO1H MYO3A MYO3B MYO5B MYO5C MYO6 MYO7A MYO7B MYOF MYOM3 N4BP2L2 NAGA NAT10 NBEAL1 NCAM1 NCAPD2 NDUFA10 NDUFS2 NDUFV3 NEBL NEIL1 NEU3 NEU4 NEURL2 NFIC NFS1 NIF3L1 NIPAL3 NIPSNAP3A NLRP13 NLRP2 NLRP8 NLRP9 NME1 NOL3 NOP56 NOTCH1 NOTCH4 NOX5 NOXO1 NPC1 NPC1L1 NPC2 NPFFR1 NPFFR2 NPHP4 NPL NR1H4 NR1I3 NRAP NRP1 NTHL1 NTN3 NTN4 NUDT13 NUDT7 NXPE2 OBSCN OBSL1 OCM ODAD2 ODC1 ODF1 OGDHL OGFOD2 OGFOD3 OGG1 OLFML2A OPA1 OPLAH OPN4 OPRM1 OR10A6 OR4D1 OR4D10 OR51G1 OR52I2 OR52M1 OR5L2 OR8K3 ORC4 OSCP1 OTOF OTOG OTOGL OXR1 P2RX6 P2RX7 PABPN1L PACC1 PACRGL PADI2 PADI3 PADI4 PAH PAK6 PAOX PAPLN PASK PAX7 PC PCCA PCCB PCDH12 PCDHB13 PCDHGA10 PCDHGA3 PCK2 PCM1 PCNX4 PCSK6 PDE11A PDE1A PDHA2 PDIA2 PDK2 PDPR PEAK1 PELP1 PEPD PEX1 PEX6 PGAM2 PGC PHGDH PHKB PHLDB1 PHRF1 PHYHD1 PI16 PIEZO1 PIGN PIK3C2G PIK3R6 PISD PITRM1 PIWIL3 PKD1L2 PKD1L3 PKD2L1 PKD2L2 PKHD1 PKHD1L1 PKLR PKM PLA2G3 PLA2G4D PLA2G7 PLA2R1 PLAAT1 PLAUR PLB1 PLD1 PLEC PLEKHH1 PLEKHH3 PLIN4 PLS1 PMM2 PMP22 PMS1 PNPLA7 POLG POLL POLN POLQ POLR3B POLR3C POMC PON3 POR POSTN POU6F1 PPEF2 PPP1R42 PPP4R3B PRAM1 PRDM2 PRKAR2A PRKN PRKRA PRODH2 PRR21 PRSS36 PRSS57 PSEN2 PSMB11 PSPH PTBP3 PTCH1 PTCHD3 PTER PTGR1 PTGS1 PTK2B PTPN13 PTPN7 PTPRH PXMP2 PYGB PYGL PYGM PZP RAB33B RAB34 RAB44 RABEPK RABGAP1L RAD54L RALGAPA2 RAPGEF3 RASAL1 RASEF RBKS RBM23 RBM43 RBM44 RBPJL RECQL RERGL RETSAT RFNG RGL3 RGS11 RGS3 RHBDD3 RIMS2 RIN3 RIPK3 RNASEL RNF10 RNF19A RNF207 RNF217 ROR2 RORC RP1L1 RPE65 RPL3L RPN1 RPUSD4 RRBP1 RSBN1 RSKR RSPH1 RSPH6A RUSF1 RYR1 RYR2 RYR3 SAA1 SACK1A SACS SAMD15 SAMD9L SAMHD1 SARM1 SAXO2 SAXO4 SBDS SCARB1 SCFD1 SCN10A SCN11A SCN3A SCN5A SCN7A SCN9A SCNN1A SCNN1D SCUBE2 SDCBP2 SDR39U1 SDSL SEC24D SEC31B SELP SEMA3D SEMA3G SERGEF SERHL2 SERINC4 SERPINA10 SERPINA12 SERPINA9 SERPINB11 SERPINB4 SERPINE2 SERPINF1 SETD6 SETX SFI1 SFXN2 SFXN3 SGCG SH2D4A SH3BP2 SH3TC1 SH3TC2 SHOC1 SHPRH SI SIGLEC1 SIGLEC5 SIX6 SKA3 SKOR1 SLC10A1 SLC11A1 SLC12A1 SLC12A3 SLC12A4 SLC12A7 SLC12A8 SLC12A9 SLC13A1 SLC16A3 SLC16A8 SLC18A1 SLC22A1 SLC22A10 SLC22A25 SLC22A5 SLC25A13 SLC25A2 SLC25A21 SLC25A30 SLC25A31 SLC25A32 SLC25A41 SLC25A47 SLC26A1 SLC26A11 SLC26A2 SLC26A3 SLC26A4 SLC26A5 SLC27A3 SLC2A8 SLC34A1 SLC39A5 SLC39A7 SLC3A1 SLC3A2 SLC45A1 SLC45A4 SLC47A2 SLC4A3 SLC4A4 SLC4A5 SLC5A1 SLC5A10 SLC5A11 SLC5A3 SLC5A4 SLC5A9 SLC60A2 SLC6A13 SLC6A18 SLC6A19 SLC7A14 SLC7A2 SLC7A4 SLC7A6 SLC7A8 SLCO1B3 SLCO4A1 SLFN12L SLFN13 SLFNL1 SMAD9 SMARCAL1 SMO SMPDL3B SMR3B SMYD5 SNAPC1 SORL1 SOX5 SPAG11B SPAG16 SPG11 SPG7 SPHK1 SPNS3 SPSB2 SPTBN5 SQSTM1 STAB1 STARD9 STBD1 STK31 STK32B STOML3 STPG3 SUCLG2 SULF1 SUOX SUPT3H SVOPL SYNE1 SYT8 SYTL1 SYTL2 SYTL3 TACC2 TAS1R1 TAS2R3 TBX10 TCHH TCIRG1 TDRD10 TDRD6 TECPR1 TECTA TEKTIP1 TENM2 TENM3 TENM4 TET2 TEX14 TEX15 TFAP2E TG TGM4 TGM5 TGM6 TGM7 THAP8 THBS4 THSD7B TICRR TKTL2 TLCD2 TLDC2 TLR1 TLR10 TMC2 TMCO4 TMED3 TMEM232 TMEM236 TMEM273 TMPRSS12 TMPRSS3 TMPRSS4 TMPRSS6 TMPRSS7 TMPRSS9 TNFRSF10C TNFRSF13B TNS4 TOGARAM2 TOP1MT TOP3A TP53AIP1 TPCN2 TPP1 TPRG1L TRAP1 TRAPPC2L TRDMT1 TRIM17 TRIM21 TRIM31 TRIM35 TRIM50 TRIM59 TRIM77 TRIOBP TRMT44 TRPA1 TRPM1 TRPM2 TRPM4 TRPV3 TRPV4 TRPV5 TRPV6 TSC2 TSGA10IP TSGA13 TSNAXIP1 TSPAN10 TSTD2 TTC27 TTC28 TTC39B TTLL10 TTN TUB TUBA3E TUBA8 TUBGCP3 TULP2 TUT1 TYK2 TYR TYRO3 TYRP1 UBA7 UBASH3A UBXN11 UCP1 UCP3 UEVLD UGGT1 UGGT2 UGT2A1 UGT2A2 ULK4 UMOD UMODL1 UNC13B UNC13D UNC93A UPB1 UQCC6 URI1 UROC1 UROS USH2A USP40 USP45 USP54 UTRN VAX2 VDR VILL VLDLR VNN1 VPS13A VPS13D VPS8 VSIG10L VSX1 VWA2 VWA7 VWA8 VWDE WASHC5 WDR27 WDR3 WDR31 WDR36 WDR5B WDR73 WDR87 WDR89 WDR90 WDR97 WFDC8 WFS1 WNK4 WNT10A WRN WWOX XAF1 XIRP1 XIRP2 XRCC3 YBEY YIPF1 ZAN ZBBX ZDHHC16 ZFAND4 ZFYVE16 ZFYVE26 ZGRF1 ZMYM5 ZNF124 ZNF135 ZNF211 ZNF215 ZNF221 ZNF226 ZNF229 ZNF417 ZNF418 ZNF442 ZNF471 ZNF488 ZNF528 ZNF534 ZNF543 ZNF544 ZNF568 ZNF571 ZNF599 ZNF655 ZNF660 ZNF662 ZNF677 ZNF713 ZNF749 ZNF75D ZNF77 ZNF773 ZNF780B ZNF814 ZRANB3 ZSCAN31

Column: 41467_2025_59216_MOESM3_ESM.xlsx-SD22-Gene
Genes (633): ABCA1 ABCA13 ABCA3 ABCA4 ABCA7 ABCA9 ABCB5 ABCB6 ABCC1 ABCC10 ABCC11 ABCC12 ABCC2 ABCC3 ABCC6 ABCD4 ABCG5 ABLIM3 ACACB ACAD11 ACADL ACADM ACADVL ACOXL ACP7 ACSM2A ACSM5 ACTBL2 ACTL7A ADAM2 ADAM8 ADARB2 ADCK2 ADGRG7 AFP AGMO ALAS1 ALDH1L1 ALDH1L2 ALDH3B2 ALDH7A1 ALDH9A1 ALOXE3 ALPL AMPD3 AMZ2 ANKAR ANKRD30A ANO2 ANO7 ANO9 APOBEC1 APOBR AQP1 ARGFX ARSK ASB15 ASCC1 ASCL4 ASL ASPM ASPSCR1 ATIC ATP13A5 ATP1A4 ATP2A1 ATP2C2 ATP4A ATP6V1B1 ATP7B ATP8B3 ATP8B4 BBX BCO2 BDH1 BECN2 BICDL2 BMP2K BPIFB3 BRCA2 BTNL2 BTNL9 C1S C1orf116 C1orf141 C1orf185 C2 C2orf76 C9 CACNA1S CACNB1 CAPN11 CAPN2 CAPN9 CAPS2 CATSPER2 CATSPERT CBLC CCDC154 CCDC66 CCDC7 CCDC81 CCL26 CCT6B CD177 CD180 CD44 CD5L CDKL2 CELSR1 CEP89 CFAP251 CFAP46 CFAP74 CFTR CHIT1 CHP2 CHRNB4 CIMAP2 CLCN1 CLCNKA CLDN3 CLEC4M CLIC5 CMKLR1 CNGA1 CNGB1 CNGB3 CNTLN COL11A1 COL16A1 COL21A1 COL22A1 COL23A1 COL24A1 COL2A1 COL6A5 COL6A6 COL7A1 COQ8A CORO2A CPLANE1 CPT1B CPT2 CRNKL1 CRYBA4 CRYBG3 CRYGD CTH CWH43 CXCL6 CYP2A13 CYP2D6 CYP39A1 CYP3A5 DAPL1 DBF4B DBH DCHS2 DCLRE1A DCT DCXR DDX6 DENND2C DHCR7 DHRS9 DISP3 DLEC1 DNAH1 DNAH12 DNAH14 DNAH2 DNAH3 DNAH6 DNAH7 DNAJC6 DNASE2B DNM2 DPYD DRC11 DSG1 DUSP18 DUXA DYNC2H1 DYNC2LI1 DYSF ECE2 ECT2L EFCAB5 EFCAB6 EGF EIF5B ELOVL5 EME2 EPX ERAP1 ERCC2 ESR2 ESYT3 EXOC1 EXOC3L1 EXTL1 F11 F12 F7 FAM221A FAM227B FAM81B FANCA FARP2 FASTKD3 FASTKD4 FBN1 FBN3 FBP2 FBRSL1 FBXW8 FER1L6 FGGY FLG2 FLNB FMC1-LUC7L2 FMNL2 FOXP2 FUT6 FYB2 G6PC2 GAL3ST2 GALR2 GARIN4 GBP5 GCAT GCKR GDF9 GEM GFY GJA10 GJA8 GJB2 GMPR GNPTAB GPD2 GPR137B GPR150 GPR151 GPR33 GRAMD2A GRM6 GSG1 H2AC12 H6PD HAL HAVCR1 HBZ HCN3 HGD HGFAC HIF3A HK3 HKDC1 HMCN1 HMCN2 HOMEZ HTR3A IDH2 IFI44L IFIH1 IGSF10 IL33 INA INPP5J ITGAD ITGAE ITGB4 ITGB6 KCNA10 KCNG4 KCNH4 KCNH7 KCNN4 KCNU1 KDM2B KIAA0040 KIF19 KIR3DL1 KIR3DS1 KIRREL2 KLC3 KLHL27 KLK15 KRT25 KRT33B KRT75 KRT76 KRT77 KRT81 KRT84 KRTAP10-4 KRTAP10-5 KRTAP2-4 LAMA1 LAMB1 LCNL1 LDHAL6A LENG9 LIPJ LMNTD1 LONP1 LPO LRMDA LRP1 LRP1B LRP2 LRTM1 LTB4R2 LTBP1 LTK M1AP MAGEF1 MAN2B2 MAN2C1 MAPK8IP3 MASP2 MC1R MCCC1 MCCC2 MDC1 ME1 MEGF11 MEGF6 MEOX2 METTL6 MFSD6L MFSD8 MGST2 MICA MICAL2 MLYCD MMACHC MMEL1 MMP9 MOCS1 MPO MRNIP MROH2A MROH2B MS4A6A MSH3 MSH6 MSR1 MTHFR MTMR11 MTNAP1 MUC22 MUC4 MUC5B MUC6 MUTYH MYH1 MYH11 MYH13 MYH15 MYH7 MYH7B MYH8 MYO15B MYO19 MYO1A MYO1C MYO1H MYO3A MYO7A MYOF NDUFA10 NEBL NEU3 NEU4 NEURL2 NIPSNAP3A NME1 NOG NOP56 NOTCH1 NPC1L1 NPC2 NPFFR2 NRP1 NTN4 NUDT7 OBSCN OCM ODF1 OGDHL OGG1 OMA1 OPA1 OPN4 OR10V1 OR13C9 OR2M3 OR4D10 OR51G1 OR51T1 OR52M1 OR5H15 OR5L2 OR6F1 ORC4 OSCP1 OTOF OTOG P2RX6 P2RX7 PACC1 PACRGL PAH PAPLN PC PCCB PCDH12 PCDHA3 PCDHB11 PCDHGA10 PCSK6 PDE11A PDHA2 PDIA2 PHKB PIGN PITRM1 PIWIL3 PKD1L2 PKD1L3 PKHD1 PKHD1L1 PKLR PKM PLA2G3 PLA2G7 PLB1 PLEKHH1 PLPP6 PLS1 PMM2 PMP22 PMS1 POLG POMC PON3 PPEF2 PPIC PPP4R3B PRKD3 PRKRA PRM3 PRSS57 PSPH PTCHD3 PTER PTPN13 PTPRH PYGB PYGL PYGM PZP RABGAP1L RANGRF RAPGEF3 RBKS RBM23 RBM43 RCN2 RETSAT RGL3 RGS11 RHBDD3 RIC3 RIMS2 RNF10 RNF217 ROR2 RP1L1 RPE65 RPP25 RYR1 RYR3 SACK1A SACS SAXO2 SBDS SCFD1 SCN10A SCN11A SCN9A SDCBP2 SDR39U1 SDSL SEMA3D SERGEF SERHL2 SERPINA10 SERPINA12 SERPINB11 SERPINE2 SERPINF1 SH2D4A SI SIX6 SKA3 SKOR1 SLC11A1 SLC12A1 SLC12A8 SLC16A8 SLC22A1 SLC22A10 SLC22A11 SLC22A25 SLC25A2 SLC25A30 SLC25A47 SLC26A1 SLC26A11 SLC26A3 SLC26A4 SLC26A5 SLC2A8 SLC34A1 SLC39A7 SLC3A1 SLC5A10 SLC5A3 SLC5A4 SLC6A13 SLC7A8 SLFN12L SMLR1 SMO SMPDL3B SMR3B SOX5 SPATA33 SPATS2 SPG7 SPP1 SUCLG2 SULT1C4 SUOX SVOPL SYTL1 SYTL3 TANGO2 TAS2R3 TAS2R46 TCHH TEKTIP1 TGM4 TGM5 TGM7 THBS4 TKTL2 TLR10 TMCO4 TMED3 TMEM134 TMEM209 TMEM218 TMEM232 TMEM236 TMPRSS12 TMPRSS6 TNFRSF10C TNFRSF13B TNFSF18 TNS4 TP53AIP1 TPCN2 TPRG1L TRAP1 TRAPPC2L TRDMT1 TRIM17 TRIM21 TRIM58 TRPA1 TRPM1 TRPM4 TRPV6 TSGA10IP TSNAXIP1 TTC28 TTN TUB TUBA3E TUBGCP3 TUT1 TYK2 TYRO3 UBXN11 UBXN8 UCP1 UGGT2 UNC13B UNC93A UPB1 USP39 USP45 VPS9D1 VSX1 WDR27 WDR36 WDR5B WDR73 WDR87 WDR89 WFS1 YIPF1 ZAN ZC3H8 ZKSCAN3 ZNF417 ZNF528 ZNF543 ZNF544 ZNF556 ZNF571 ZNF599 ZNF655 ZNF676 ZNF749 ZNF772 ZNF780B ZRANB3

Column: 41467_2025_59216_MOESM3_ESM.xlsx-SD24-Locus_nameb
Genes (5): COL22A1 LRP1B TIMM29 TMEM135 TRPC4

Column: 41467_2025_59216_MOESM3_ESM.xlsx-SD26-Gene_name
Genes (7): CSF1R MAPT OPTN SQSTM1 TARDBP TBK1 UBQLN2
